Source: Rummagene, which extracts columns of genes from supplementary tables. Genes are given as human symbols even where the study used another organism, and not in the table's order.

Genes (6): HNF1A, HNF4A, INS, HNF1B, KCNJ11, GCK
Column: 1471-2156-15-13.pdf-6-Gene; 1471-2156-15-13-S1.docx-1-Gene
Caption: designed to capture whole genome regions (including exons, introns, and untranslated regions (UTRs)) of **1**  Additional file 1: Table S1The examined genes on designed capture panel. Table S2. Overview of the pathogenic variants of six monogenic diabetes mellitus’ casual genes. Figure S1. Workflow of experimental procedure before sequencing. Figure S2. Bioinformatics analysis pipeline. Figure S3. Detection of 7 large deletions or duplications in Danish patients with known monogenic diabetes. YH4 is shown as control  Click here for file

Genes (115): PCK2, ABCC8, SLCO4C1, CEL, NDN, PKLR, PTF1A, LRAT, PPARGC1A, AGPAT2, SPATA7, ABCB1, CREB1, TFAP2B, MC4R, SERPINB4, BCDIN3D, BDNF, BMP2, WFS1, ALMS1, SLC22A2, FOXP3, MNX1, SH2B1, OPA1, SLC22A8, LEP, IGFL4, ABCB11, NKX2-2, PPARGC1B, CYP3A4, HNF1B, FOXO1, STK11, BSCL2, ADIPOR1, SLCO1B1, PRKAB2, GATA6, ZMPSTE24, HNF1A, CYP2C19, SLC47A2, PDX1, NOS1AP, SLC19A2, SLC29A4, PRKAG1, GCK, KCNJ11, GCG, CAPN10, GCKR, FFAR4, FTO, NEUROD1, AIPL1, MSRA, TMEM18, SLC47A1, SLC22A1, HFE, NEGR1, POMC, SIM1, GLIS3, GZMH, SLC22A3, ETV5, ZACN, GNPDA2, MEF2A, ITLN1, CAV1, PCK1, CYP2D6, HADH, PRKAA1, SERPINB3, ABCC2, PPARA, EIF2AK3, PPARG, INS, ABCG2, LEPR, RFX6, CLK3, KCTD15, CYP2C9, MTNR1B, GLUD1, PRKAG3, MEF2D, PRKAB1, LYPLAL1, INSR, PRKAG2, NRXN3, GIPR, HNF4A, ADIPOQ, CYP2C8, PTPN1, PRKAA2, MTCH2, SLCO1B3, SEC16B, SNRPN, GZMB, ADIPOR2, PYY, ITLN2
Column: 1471-2156-15-13-S1.docx-0-Gene

Paper: PMC3943834
